Gene lists read by software from the paper's tables and supplementary files (Rummagene). Names were converted to human gene symbols, whatever the organism studied; row order is not kept.

Genes (11): APOE CCND1 CSN1S1 HMOX1 MAPK1 MIF NR1H2 PON2 PPARA STK17B UCP1
Column: molecules-22-01614.nxml--Targets
Caption: be involved in depression. The action view of functional nodes in PPIN, as given **Table 2**  Action view of functional targets of Tiansi Liquid obtained through STITCH. (•—Positive)CCNB1CDK4JUNMTORCDK6SHC1GRB2RCOR1CCNA2STAT3

Genes (13): ACHE ADIPOQ AKT1 CASP3 CCNA2 CXCL8 EGFR FDPS MAPK8 NOS2 NOS3 NR1I2 PRKCD
Column: molecules-22-01614.nxml--Targets_1

Genes (13): ALOX5 CDK1 COMT DHCR24 KDM1A MCL1 NPY1R NR1H3 PRNP PTGS2 RPS6KA3 RUNX2 STAT3
Column: molecules-22-01614.nxml--Targets_2

Genes (13): BDNF CCNB1 CDK4 CDK6 GRB2 IL10 JUN MAPK9 MTOR RCOR1 RGS6 S1PR2 SHC1
Column: molecules-22-01614.nxml--Targets_3

Genes (10): CCNA2 CCNB1 CDK4 CDK6 GRB2 JUN MTOR RCOR1 SHC1 STAT3
Column: molecules-22-01614.nxml--Unnamed_0

Paper: PMC6151506
